Paper: PMC12467031
Source: Rummagene, which extracts columns of genes from supplementary tables. Genes are given as human symbols even where the study used another organism, and not in the table's order.

Column: biomimetics-10-00581.nxml-Table_4-Function
Genes (6): F5 F8 F9 ATP5PF F7 F10
